Paper: PMC12677075
Gene lists read by software from the paper's tables and supplementary files (Rummagene). Names were converted to human gene symbols, whatever the organism studied; row order is not kept.

Column: main.nxml--Abbreviation
Genes (6): CCL17, CD14, IL18, LBP, MBL2, TIMP1
